Paper: PMC12249470
Source: Rummagene, which extracts columns of genes from supplementary tables. Genes are given as human symbols even where the study used another organism, and not in the table's order.

Column: cancers-17-02197.nxml-Table_2-Unnamed_9
Genes (7): LGALS9, CD274, PDCD1LG2, ICOSLG, CD80, CD40, CD86

Column: cancers-17-02197.nxml-Table_3-Gene_Symbol
Genes (28): MFSD12, TNPO3, AHCYL2, MFAP3L, TOMM34, ICMT, TMEM109, ATG9A, ARL2, SMPD1, SLC15A4, VPS4A, ACP2, ANAPC13, WIPI2, AGPAT3, YIF1B, SLC20A2, VTI1B, ANKRD52, RARS1, SLC35A4, RNF24, VPS33B, CDK4, TPRG1L, LMF2, PPP1R11
